Paper: PMC10644098 (part 2 of 4)
Gene lists read by software from the paper's tables and supplementary files (Rummagene). Names were converted to human gene symbols, whatever the organism studied; row order is not kept.

Column: BLOOD_BLD-2023-019721-mmc10.xlsx-all_clusterPro-B2_pat_ctr_Wilc-Unnamed_0
Caption: Supplemental Table 9
Genes (1271): SMNDC1, HLA-DRB5, PTRHD1, CAPZB, POLR2L, MRPL11, CSRNP1, RPLP1, RPL14, SNRPD1, SMAD1, TMEM256, MFF, CALM1, ANP32B, PSMA4, PRMT1, NDUFA6, HSP90AA1, SCAND1, HINT2, RPL9, ELOB, SRRM1, WSB1, SYPL1, TOX4, DDX21, LTB, PDCD5, ARF4, DEK, ATP6V0B, LSM5, STMP1, CD79A, RPL26, GALNT2, MPP1, RSBN1, TAX1BP1, EIF1AY, PRDM2, HMGB3, XRCC5, SMARCA4, IFI6, RBBP6, POLR1H, C11orf58, ENO1, DAD1, TMEM50A, MT-CO3, SRSF5, H1-4, SEM1, EIF3M, RAD21, HIGD2A, CCT2, FKBP3, MAP1LC3B, RSL1D1, DDX17, TMEM14B, RPS4Y2, TSPO, SNRPF, YBX1, U2SURP, C19orf53, RALBP1, GTF2I, CANX, UBE2E1, ZFP36, STAT3, USP15, RPL30, PRDX1, RPL39, TUBA1B, ETHE1, EWSR1, WDR83OS, HSPE1, AP2M1, HMGN3, SSBP1, CD37, ELF2, GLRX, SSR4, MCFD2, ARGLU1, SPCS2, ERG, CNOT4, EIF2AK4, PHF14, MCM7, GADD45A, HLA-E, IRF2, RASD1, HNRNPM, EBF1, NR4A1, UBC, CORO1A, HMGN1, RBMX, TMEM160, PRDX2, CMTM7, VPS28, ATP5F1C, SUMO1, RNASEH2B, PSMB9, CYBA, NDUFS6, CD74, SRSF9, RPLP2, CHIC2, TRAPPC6A, SNRPG, UQCRHL, ATXN7L3B, ERO1B, RPAIN, RPL23A, ACTR3, ARLN, NOL7, RPL28, STMN1, ATP5MC1, ACP1, RPS15A, GNG5, OAZ1, HMGB1, SDE2, NASP, TMEM123, CALHM6, DNAJA2, CHORDC1, HSPH1, EDF1, RPS6, PSIP1, SUMO2, LDHA, NDUFAF8, MAPK1IP1L, NHP2, C1orf52, RPL37A, ATP5PB, DNAJB1, RPL23, RPS4Y1, MYDGF, LAT2, APP, ATP6V0C, BLNK, ZNF800, ROCK1, CCAR1, BOD1L1, HNRNPC, S1PR4, NDUFS7, SRSF4, RPS25, RPL41, GAPDH, CCDC12, SET, UQCR11, SMARCB1, MT-ND1, NOP53, DBI, EIF5A, HSPA1B, DMAC1, SSNA1, LMO4, MIEN1, METTL26, MIF, CCDC88A, SERBP1, SLC25A3, BANF1, ZC3HAV1, C1QBP, RPA3, RPL3, KRAS, GOLGB1, TBCA, ITGAE, TTC7A, GMFG, SMARCC1, ACTB, PIN1, SYF2, BAALC, SKIL, PRR13, COX8A, SNX6, RPS27A, BCLAF1, MSI2, ACTR2, C12orf57, DHX9, CXCR4, ACADM, SRP9, ERP29, SLBP, HLA-DMA, PYURF, CARD19, H1-10, PSMB7, YTHDC1, SARAF, RSRP1, ARF1, RPL37, SPCS1, ATP5F1D, HNRNPA1, CENPX, PSMB4, DNMT1, NOP56, MRPL18, RPL7A, SLC38A2, HNRNPH1, MRFAP1, ISG15, PPIA, POMP, XRCC6, MPC2, KIAA0040, SQSTM1, CKS2, CCT6A, LAMTOR2, ROMO1, SSH2, ETV6, CD47, BTG1, EPC1, TAF7, CELF2, RPS21, VCP, TLE5, AURKAIP1, HLA-DPA1, TMOD3, CCND3, SSR2, TLK1, KRTCAP2, ANAPC15, NDUFA12, RAB11A, PSMB10, ID2, EIF1, MLXIP, CCDC85B, COX7A2, YPEL5, RPS11, RPL36A, UBXN4, RPS7, EIF4B, UPF3B, NAA38, DDX46, SPTBN1, MFAP1, USP1, ATP5F1B, BRD4, ARID5A, TUBA1A, NFKBIA, DYNLRB1, TBCB, FAM174C, RAP1B, TCERG1, PAX5, HNRNPD, RNPS1, UBE2N, LSM4, RNF7, GUK1, EIF4A2, ZCRB1, ARHGDIB, HNRNPK, RPLP0, RPL12, ATP5F1E, IKZF1, HNRNPAB, PAFAH1B3, VPREB1, MED30, RUNX1, MICOS13, RPS29, PLAC8, H1-3, H2AX, UFC1, SOD1, HLA-B, WASF2, NCOR1, ARPP21, PTPRCAP, CCNL1, ABI1, MGMT, RPL4, NFKBID, RPS2, CCNG1, HSBP1, UQCRH, ZNF296, MZT2A, MAML3, TXN2, LHPP, SNRPC, MRPL52, MZT2B, ILF3, UQCRFS1, PRPF8, RPS3, RPL36, ACTG1, ERGIC3, CACYBP, BAX, EIF5B, COX7C, DHX36, PPP1R15A, ERGIC1, MAX, TMEM219, CCT8, ST13, RP9, JUN, HNRNPR, CDC42, MRPL36, RAC1, ITM2C, NAP1L1, PSMB8, SSR3, RPL31, TMBIM6, RPL13A, ZNF292, GNA15, GADD45GIP1, ATF7IP2, POLR2I, VAMP8, BDP1, PNISR, MT-ATP8, MMADHC, TPM3, TPGS2, NDUFA5, LAMTOR4, RNMT, DNTT, TAF1D, KTN1, PPP1CA, ZRANB2, SNRPB, PRSS57, UQCR10, EIF3H, TPR, SAT1, ID3, HINT1, JTB, APEX1, KPNB1, HNRNPF, SYNGR1, COX6C, EVL, SRSF1, RBM17, LSM8, RPS19BP1, VAMP5, AKIRIN2, MT-CO2, PFDN5, IFITM1, RPS12, PPP1R12A, UQCRQ, PSME1, DHX15, RPS5, CDKN2AIP, RPS3A, BTG3, AHSA1, PIAS1, PAG1, UPF3A, NDUFB6, CIAO2B, RTRAF, RBM8A, CARHSP1, NUCKS1, GPBP1, TNRC6B, HNRNPH3, PCM1, PUM1, TGFBR2, GTF3A, TCP1, CSDE1, GNG7, TRMT112, EIF1AX, HMGA1, KLF3, MT-CO1, KMT2E, MDM4, PGK1, ERH, DGUOK, YWHAB, USP16, REST, FABP5, PHACTR1, HSPA1A, HSP90B1, PRPF40A, ALKBH7, SUB1, PDIA3, EIF3K, MORF4L1, FAM133B, POLD4, PHIP, RHOA, DDX24, MTF2, EEF1D, REL, FUNDC2, KDELR1, SRSF10, SNRPE, KDM5A, RPL13, SRSF11, RPS26, FRG1, OGFRL1, ANKRD11, LEF1, XRN2, PSMB2, FOS, METAP2, ARPC5L, GOPC, FUS, PGLS, ZNF207, GTF2A2, RPS4X, UTRN, WASHC4, GRB2, DNAJC7, SBDS, TFAM, ILF2, SEC11A, SRSF7, TMED10, PSMA6, HDAC2, TRMT10C, TIMM13, POLR2F, CCT3, HLA-A, RPL22L1, HLA-DQB1, SERP1, HSPA5, PSMG2, NUDC, KLF6, HCLS1, BPTF, NEDD8, GTF2B, SKP1, HPS4, NUDT1, NDUFB11, EIF6, REXO2, RPL36AL, FXYD5, COPS9, LUC7L3, NDUFB2, PIK3R1, SIAH2, CBX3, ATP5IF1, PNN, LAMTOR5, JUP, PTMA, POLE4, ARL6IP4, UBE2J1, IRF1, RPL35A, ARMH1, KIF2A, BRK1, YME1L1, CCT4, RAN, COX6B1, HSP90AB1, SIVA1, ELF1, CD79B, PRDX6, NSD3, RPL22, MRPS16, TMPO, TIA1, ZNF22, SAP18, EEF1A1, CDC37, TOMM5, STK17B, NDUFS4, MSN, KLF10, CAP1, ATP5MC2, HNRNPA0, CHD1, RNASET2, SMC4, RPL38, RSL24D1, POLR1D, THOC2, NENF, PSMD8, MRPL14, SNRNP70, ZC3H15, RBM3, SSBP2, MT-ND6, IGLL1, PAK2, CD53, KRT10, OST4, RPSA, TAGLN2, MPHOSPH8, TMEM243, HLA-DRB1, HDGF, NDUFB7, PA2G4, DNAJC1, DRAP1, PABPC1, PAFAH1B1, YWHAE, DNAJC15, H2AJ, CWC25, RCSD1, NGLY1, NDUFAB1, N4BP2L2, CD69, MYL12A, HNRNPUL1, BAZ2A, LMNA, TUFM, BTF3, GABARAPL2, PPP1CC, RHEB, ESD, SELENOT, H3-3B, CD24, EEF2, FNBP1, SMIM3, RC3H1, UBB, CD52, RANBP1, ARPC3, DNAJC8, FTL, NUCLEOLIN, APRT, UBE3A, CAMLG, HNRNPU, CALM2, NDUFB9, YWHAH, PRP4K, EIF2S2, ANP32A, RPL5, TYMS, FXYD2, ELK3, AFF4, MRPL55, FOSB, LUC7L2, PRKDC, YBX3, BAG1, IFITM2, PEBP1, RNASEK, MED10, RABAC1, CEP57, PSMD12, IGFBP7, LARS1, RPL29, SF3B2, MYCBP2, ATP6V1G1, TRAPPC2L, NSA2, ATP5MG, HNRNPDL, TCF25, STK38, SF1, CALCOCO2, ATG3, KIF5B, EBPL, SCAF11, TOMM22, NME4, SNRPA, OCIAD1, BZW1, HADHA, GPSM3, CENPU, NDUFV2, NOP10, CSTB, SF3B5, EEF1B2, DEPP1, ARHGEF7, MDH2, PSMA5, JAK1, RASGRP2, NDUFA13, MEF2C, KLHL24, RPS13, MT1X, RPS19, ATRX, COXFA4, ANKRD12, KMT2A, PSMD4, CDC40, ITM2B, FTH1, CDK6, HIF1A, CIRBP, ARPC2, PKN2, PLAAT4, SERF2, CLPP, RPS20, DUT, KHDRBS1, SMAP1, FBXL5, MT-ND3, FKBP8, TOMM7, ANKRD10, HNRNPA2B1, PPP1R18, UBE2L6, UCP2, TXNIP, CCDC124, RAG1, UBE2L3, ANAPC16, HMGN2, CALR, POLR2J, LRIF1, OSTC, CD99, SNX3, RPS23, CEP350, RPL15, RPL6, COMMD6, RBM39, H3-3A, H1-2, ZFAND5, ELOC, RPL24, MYL12B, NME2, RWDD1, DYNLL1, G3BP2, RPL32, NDUFAF3, ATP5MC3, IQGAP1, PPP1R10, DENR, TMEM263, MRPL20, LSP1, RPL19, LUC7L, PPP1R14B, MT-ND4L, MT-ND2, APPL1, RPS14, PPIG, CALM3, PHB1, NACA, PNKD, PMAIP1, H4C3, HLA-DPB1, CFL1, RPL21, RNASEH2C, SINHCAF, PTGES3, H2BC12, MAN1A2, MDH1, MACROH2A1, CYFIP2, VPREB3, MGST3, RPL34, BBX, NR3C1, NONO, PSMA7, EMC6, SPAG9, RBBP4, RTN4, HSPD1, TCF4, HSPA6, TUBB, PRRC2C, DEDD2, CCT5, ENSA, RIOK3, ADA, PSME2, GSTO1, SRRM2, BTG2, TMSB4X, TCEA1, NPY, GGCT, MT-CYB, RSRC2, UBE2I, PTTG1, TRAPPC1, BUD31, TOP1, NDUFA2, FAM204A, ATP5MF, PFDN6, TUBB4B, TERF2IP, SCHIP1, SMARCA5, IFITM3, ATP5ME, ATF4, PRPF38B, TOP2B, RAB5IF, DDAH2, RPL17, FOXP1, RSRC1, PRELID1, NOP58, LTAP1, GYPC, COX6A1, COX14, TPT1, CCDC59, SEC62, EIF4EBP1, PSMB6, SF3B6, NUFIP2, SUPT4H1, DDX5, SHOC2, TLE4, TPM4, FXR1, SLC25A6, MZB1, PDCD6, CLIC1, EIF3I, AKAP9, REX1BD, B2M, C1QTNF4, DCP2, SPI1, FNBP4, TRA2A, PTP4A2, LST1, SERPINB1, PHB2, NDUFB4, CMC2, RPS18, CD9, NKTR, MRPL21, SNRPD3, NDUFS8, PAPOLA, TMED5, AIF1, MYH9, PNRC1, H2AZ1, LDHB, RPL27A, CWC15, WTAP, LCP1, LSM7, SMS, SELENOK, MTDH, PARK7, CUTA, TOMM20, BRD2, RPL18, PYCARD, SH3BGRL3, PAIP2, YWHAZ, MT-ND5, SH3BGRL, RPL35, RPL11, UBE2D2, MT-ATP6, RB1, DNAJB6, TKT, RBIS, VAPA, PFDN2, MRPL54, DCXR, PSMB3, OSBPL8, TFDP2, PPP1R2, CCT7, TIMM10, AKAP12, RPS24, DNAJA1, MEA1, TXNDC17, CD38, NUTF2, ARPC5, JMJD1C, FAAP20, JUNB, MIER1, SFPQ, SFSWAP, TLN1, RBM25, FAU, UBXN1, ZNF326, IER2, RPL27, RPL10, SMIM26, RSF1, SMDT1, PPM1G, DDX3X, CMTM6, EIF4G2, COX4I1, PIM3, UPF2, RB1CC1, GDI2, CENPW, ALDOA, HLA-DRA, ISCA1, NDUFS3, HSPB1, BBLN, AIMP1, GNG11, ARID4B, NARF, TSTD1, COX7A2L, PFN1, YY1, IGBP1, EIF3E, HMGB2, BACH2, PPIB, ATP5MK, VPS51, UBL5, VPS35, PKM, TIMM8B, WAC, RPS16, POLE3, COX7B, MDM2, SNRPB2, RNF181, ERICH1, PPDPF, ATP5PD, MRPS21, RPL18A, BRWD1, AP2S1, UQCRB, MRPL57, RPS28, TMEM59, EIF4H, MBNL1, EIF5, PPM1K, EIF3G, SNX2, PFDN4, TRIR, MAGOH, RACK1, RBX1, AIP, HSD17B10, PRDX5, TTC3, MRPL51, TRA2B, TMA7, DCTN3, SMIM24, GSTK1, SPINK2, A1BG, PSMB1, NPC2, FYTTD1, CHCHD2, ACIN1, TAF15, SOX4, RPL8, GNAI2, STRAP, SON, JUND, LSM14A, RPL7, LSM3, ZNHIT1, RALY, MRPL43, NDUFA1, USP22, DNAJC19, NBDY, PIK3AP1, BCAP31, MTPN, LSM2, HP1BP3, B3GNT2, UBE2D3, TRAM1, EIF2S3, GNB2, RPS15, LIMD2, CHD9, UHRF1, RSBN1L, RPS27L, CLINT1, AKAP17A, CLTA, PTPN1, SRSF2, HSPA8, SNU13, FHIT, TSC22D3, PCBP1, BAZ1A, CD44, EFNA1, MAD2L2, ABRACL, PARP1, NRIP1, HSPA4, TMEM258, COPE, ATP5MJ, EMP3, EIF1B, EIF3F, NDUFS5, LRRFIP1, RPS9, VDAC2, MT-ND4, NDUFB10, GADD45B, ENY2, ITGA4, MRPL41, MRPS24, CHCHD5, ATP5F1A, MDK, COX5A, GABARAP, RHOB, SEC61B, TMSB10, IK, EAPP, GGNBP2, IMPDH2, SOD2, COX5B, SOCS2, GSTP1, HLA-C, PCBP2, SRSF3, SEC61G, VIM, MYL6B, SLTM, SYNCRIP, EGR1, EID1, GLUL, ATP6V1F, CDCA7L, PPP4R2, PGAM1, EIF3A, TXN, NUCB2, PQBP1, APBB1IP, ZNF706, DAZAP2, SELENOH, MYL6, RPS27, DDX18, ZFP36L1, YWHAQ, STIP1, RAB2A, ATP5PF, MIDN, BCL11A, IDH2, FLI1, UXT, H2AC6, XBP1, CDK2AP2, MYADM, LITAF, SF3B1, RBM33, ARF5, ATP1B3, POLR2G, HHEX, BST2, MCL1, SRP14, PABPN1, FKBP4, THOC7, MIS18BP1, CCNI, EIF3L, RPL10A, ETS2, HNRNPA3, NPM1, FIS1, ZFP36L2, ITSN2, UBE2A, H2AZ2, LCN6, UBA52, EGFL7, IFI16, PDAP1, ISG20, DDT, PDIA6, IER5, SLC25A5, REEP5, SNRPD2, ANAPC11, EIF3D, UBE2B, FBL, EZR, VDAC1, RPS8, LAPTM5, GNAS, DUSP1, CLK1, AKR1A1, RPS17, SELENOF, ZCCHC7, PNRC2, MME, GPX4, ACAP2, ZNF428, NIPBL, SSB, CUX1, FKBP1A, MRPS5, CNBP, SEC63, ZFAND2A, TIMM17B, RTF1, TYW3, NOSIP, SF3A2, TNFAIP3, PTPRE

Column: BLOOD_BLD-2023-019721-mmc2.xlsx-all_clusterHematopoietic_stem_c-Unnamed_0
Caption: Supplemental Table 1
Genes (1921): DEK, RSF1, ZMAT2, RNF7, CKS2, ECHS1, ISCA1, GADD45B, HNRNPH1, CYBA, JUND, RPL10A, RPS19, USP22, PRDX1, EIF1AX, HNRNPA3, KRTCAP2, RRBP1, MRPL51, TXN, TUBA1A, NDUFAF3, SERF2, LRMDA, LUZP1, HSBP1, PGM2L1, POLR2J, MLF2, TMEM220, RTRAF, ERGIC3, ALKBH7, MRPL33, CD34, SEC11A, CALR, NME2, TFDP2, POLR2L, PUM3, DUSP2, RBMX, GOPC, CDV3, LMAN2, GMPS, ARPC5L, STMP1, JTB, PCNP, CEP57, HHEX, SF3B5, HSPA1B, SLIRP, EIF4EBP3, PTPRC, SLC27A5, MRPS15, BUD23, IFI16, RAB6A, PAICS, CUTA, JARID2, NBPF10, ATF3, CIB1, EIF3L, MTIF3, PSMC5, CXCL2, TUBGCP2, PSME1, CPNE3, CALM1, PLAAT4, RSRC1, ITSN2, ESD, RTL8C, TMCO1, ACAP1, HLA-DMA, TMEM123, COX7A2, HUWE1, PTPRCAP, DMAC1, TMED4, ADSS2, BCL7B, TMEM106C, ZNF428, NDUFS3, ZNF593, DNAJC4, PYCARD, NDUFA5, PRRC2C, LAMTOR1, RAB13, DDX24, EMD, ARLN, TMEM141, FRYL, OXLD1, HSP90B1, H1-2, SNAPC1, POLE4, AKR7A2, MT-ND4L, FBL, EMC3, AURKAIP1, NDUFA6, NDUFV2, TMEM59, DUSP6, CLEC2B, SERPINB6, KDM2A, TIMM10, MAPK1IP1L, UBAP2, BCLAF1, CCDC47, FRG1, HLA-DQA1, MZT2B, UBE2J1, SSRP1, MAP7, EDF1, OPTN, SNU13, TPR, ZNF738, BBLN, SERBP1, TCEA1, MT-ATP8, SRPK1, LDHB, RPL19, TGFB1, BRD7, RPS19BP1, VDAC3, CSNK1G3, C12orf57, CRYGD, PDCD2, ITGAE, SLC2A3, RFC1, OAZ1, JPT1, RPS27, ROCK1, MGST3, NUDC, CDKN2AIP, MAN1A2, PTPN11, PSMB5, FNBP4, MRPL18, RPS11, PRPF38B, HLA-DQA2, SSR4, ZFP36L1, GTF2F1, YPEL5, LSM4, SMG1, MTPN, HNRNPA0, OCIAD2, IGBP1, BLOC1S2, TLE5, CASP4, TIMM9, BLVRB, PDE4B, PSME2, MLEC, KPNB1, FLT3, KIF5B, MGST2, ANAPC5, RNPC3, HNRNPF, FIS1, DNAJC8, NDUFA3, BIRC3, MT-CO2, TMEM134, SSU72, RBPMS, IER2, KDELR1, ACOT13, MKRN1, IL27RA, TBCA, LENG8, MGMT, SUMO3, RBM8A, EIF3A, FKBP3, MEF2C, CUEDC2, PRPF40A, RUVBL2, NEDD8, SNRPF, G3BP1, SKIL, DRC8, C6orf62, FAM162A, UBE2N, EIF2AK4, MAD2L2, TRAM1, BZW2, PARK7, SLC39A4, LYRM4, SRSF2, BST2, TSC22D1, RPS12, APP, DHX9, UBE2I, FOS, MDK, GAPDH, TNFAIP3, CNOT4, SELENOW, PA2G4, SPCS1, AMD1, PMAIP1, RPL26, ARPC2, YIF1A, ZNF33A, ACIN1, STIP1, POP5, KIF9, SPTBN1, MARCHF6, WTAP, NME3, SP110, PRDX2, PRKAR1A, CNN2, LSP1, SUB1, TIMCC, C1orf162, PEBP1, EIF3F, CNTLN, ZBED11, PRP4K, ODC1, LSM5, DBI, SSR2, RPL22, GPI, RPS4X, SYPL1, HNRNPM, PRSS57, TCF4, ARL5B, H2AC19, MALSU1, RAD21, TOMM7, NIFK, ID3, POLR3GL, CELF2, EIF4G2, PSMA3, GAR1, HECTD1, HNRNPC, RPL27, NDUFS7, NUCB1, CZIB, RPS8, YWHAQ, PDAP1, ZNF581, HNRNPD, TTC3, DNAJC2, RPS16, G3BP2, HLA-DRB1, FLNA, EIF3I, XPA, RPA3, UBE2D3, MRPL27, MRPS14, CHD3, SOX4, DYNC1H1, WAS, FLI1, VPS37B, SH3BGRL, RPLP0, C1orf52, AHCY, IGLL1, SPAG7, RAB11FIP1, COMT, JOSD1, FOXN3, IPO7, PSMA7, ATP6V0B, MRPL43, LGALS1, MYDGF, ELP5, PLIN3, DDX21, NFKBIZ, AIMP1, SEM1, CHD2, PRR13, CNOT7, VAMP5, RBIS, CISD3, TXNRD1, SPN, LRRC59, LUC7L, RB1CC1, HIF1A, AKIRIN2, PSMB1, ANKRD11, TRMT112, FAM177A1, NDUFB11, DAP3, PSMB3, ARF1, CENPU, SPCS2, RPL23, STAT3, CD82, TIMP1, SDCCAG8, HAUS4, PDCD6, POLR2E, NHP2, TSC22D3, USP34, GPSM3, RPS23, RPL37, RAB8A, EAF2, USP11, TERF2IP, LRRFIP2, RPSA, PPP1R14B, JUNB, LIMS1, TBCB, ZNF326, STOML2, DCAF16, LTA4H, SMIM10L1, OTUB1, RSRC2, HACD4, TIMM8B, DNPH1, UBE2D2, APLP2, GDI2, RPS9, TPM3, TMF1, PAK2, RANBP2, PCF11, HMGB2, CFDP1, HSPA9, HCLS1, YTHDC1, MRPS34, MT-CO3, MRPS21, GNA15, ATP6V0C, PET100, RHEB, ACTB, HSPA1A, ANAPC16, ARF5, MSI2, EIF6, MRPL20, TMEM147, DNMT1, TECR, EIF1B, HNRNPA1, CCT3, SUDS3, PLAC8, SPINT2, PSMB7, GGNBP2, GTF2H5, RPL4, MTCH1, ENO1, PXMP2, SRSF11, DDX18, CCDC34, YBX1, PMS2, PIM3, NME1, CHMP2A, GSTO1, CRTAP, MEAF6, DAZAP2, NCOA7, H1-4, UHRF1, TMEM97, MRPS25, SFSWAP, RBM3, AAMDC, ATP5F1A, RNF149, CALM2, TERF1, TMEM258, CIRSR, GADD45A, IFITM1, FAM204A, HDLBP, RPS20, H2AZ2, EIF3K, SETD5, RANGRF, RPL30, NOSIP, SRRM2, H2AC8, EIF2AK1, IMPDH2, RANBP1, CLPP, LIMD2, ALDOA, ICAM3, RALBP1, PPIA, ARPC1B, THRAP3, RBM25, NT5C, ARF4, RNF167, ATXN7L3B, CCNI, DOCK2, PFDN4, TMED9, SPAG9, ANP32B, STAT1, HCFC1R1, MORF4L1, HES1, SELENOH, C15orf61, MIEN1, SCAF11, DUT, ATP5MG, DCTN2, OSER1, SELENOF, MAGOH, MRPL55, CBX3, BCL11A, COX6C, GTF2A2, PDIA6, CFAP36, NDUFAB1, BAALC, BPTF, LKAAEAR1, BTG3, EML4, OCIAD1, RWDD1, ZRANB2, NOP53, CRHBP, SF3B2, ACBD6, PTGES3, COMMD6, LSM8, SEC61G, CDCA7L, VPREB3, UQCRHL, TAX1BP1, COX6B1, EIF3M, SOD1, TIMM13, RPS14, MEA1, NAXE, TSPYL2, EBPL, MTHFD2L, CALHM6, AVP, MT-ND6, NBDY, FDPS, MRPS24, HLA-DRA, CHMP1B, RPL35A, HNRNPDL, CCT4, CCAR1, CHD9, CNST, SMARCE1, PPIL4, PAFAH1B1, COMMD4, MAPRE2, ARMH1, RUNX1, LRIF1, ATP2B1, HSPA6, TUBA1B, MRPS5, SSH2, MYL6, TTC17, RALA, MDH2, RHOH, C19orf53, TXNL4A, DDOST, HSPD1, PPIH, SF1, MPST, RBCK1, ERCC1, GNG5, A1BG, PGD, RPL39, POLR1D, NDUFB9, ST13, SF3B1, ELOB, HSPA4, CHCHD2, CENPC, AIF1, PRRC2B, SELENOT, XBP1, GLIPR1, PPIG, COA4, SARAF, H1-0, TUBB, MICOS13, PYURF, RPL36AL, AK6, SLC25A6, RPL35, TXNDC17, DYNLL1, UBB, LTAP1, H3-3B, TMEM179B, ERO1B, DNTTIP2, RPL23A, TMEM256, HSD17B11, PCM1, RPL7A, JAK1, PQBP1, CAMTA1, ATP5PO, CST3, PBDC1, MRPL21, TMEM14B, RPL27A, RAB4A, TRAPPC1, CCT2, TIMM17B, PPP1R2, RPL24, PNKD, FIBP, SNRPC, CDC5L, EMC10, KMT2A, JMJD1C, PSMD4, EIF3D, PRMT1, DDX46, ELF1, SRSF7, SEC63, PPA2, NDE1, PPIB, MRPS6, ATP5F1B, RAC2, CWC15, RPL11, H4C3, CDK6, NFE2L2, BBX, COX8A, UVRAG, USP16, NFAT5, MED28, CDC40, POLR2K, CUX1, ITGB1, HLA-DQB1, NFKBID, CLIC1, FHL1, SYK, EIF4B, STX16, GUK1, SPTLC2, DUSP1, PABPC4, BRK1, ARID4B, KRT10, TMEM126A, RAB10, TMUB1, DDRGK1, MARCKSL1, RAB11A, CAND1, CARHSP1, ZC3HAV1, YWHAE, EEF1G, KRT18, ATRAID, MCRIP1, DHRS4, CSF3R, RSL1D1, RAB2A, ZCRB1, DHX15, UQCRC2, MYL12A, TFG, SHOC2, FABP5, AHSA1, EIF5B, H2BC12, CRIP1, DDT, GTF2B, RAMP1, TAF1D, RPS18, PRDX5, VMA21, TCP1, PSMA6, TSEN34, RALY, CD83, TCERG1, FNBP1, NKAP, NDUFB4, ZC3H15, EEF1B2, PTPMT1, RRP1B, TSPO, COX20, OXA1L, B2M, BZW1, RAC1, BCL7A, MYCBP2, NUTF2, TMPO, TCF25, RBX1, SPI1, CYTL1, BTF3, BAG1, MED19, SNRPA1, TXNL1, RPL13A, DHX36, SRRM1, TMBIM6, RPS29, HCST, ZNHIT1, N4BP2L2, BAZ1A, RBBP4, HLA-E, RPS10, H3-3A, PSMB10, MACF1, EIF2A, CCT6A, RPS17, PPM1G, DNAJA1, MYG1, HSPH1, SNRNP200, UBA52, GLUD1, PFDN6, BDP1, NCOR1, NDUFB5, ARHGDIB, TUT4, BEX3, HADHA, TRIR, LAPTM5, ATP5F1E, C11orf58, EIF4H, CD53, SMS, PGLS, CD44, MZB1, RBM39, CMC2, ARRB2, UBE3A, RPS27A, ID2, VIM, DDX27, S100A10, MAT2A, NBPF14, RBM33, RPL9, POLR2A, MCL1, TOPBP1, BCL3, REST, PAPOLA, GABARAPL2, TMX4, PHB1, NDUFS8, CCDC124, ZNF292, GATA2, LARS1, UBE2L6, ZFAND5, MSN, GNB1, SRSF5, RPLP1, ERG, CSTB, SRSF4, BANF1, SF3B6, RPS15A, SH3BGRL3, TPT1, MPHOSPH8, COX6A1, NR4A3, REXO2, KAT6B, MYH9, CHD4, MBP, APPL1, NRBF2, APIP, TAF9, PFDN5, PTMS, MT-ND3, AIP, ATP5ME, USP15, ATP6V0E1, VKORC1, HLA-DPA1, PGAM1, AK2, PRELID1, RPL3, NUDT5, NDUFS6, SOCS2, NUFIP2, ANXA1, REL, USE1, SRPRA, MTDH, DHRS4L2, STMN1, NDUFA13, RPAIN, RGS2, FKBP11, NR4A2, PPP2R1A, NSD1, IKZF1, PFN1, YWHAH, KLF3, HNRNPK, NDUFS4, WSB1, ASAH1, ZNF830, GNB2, MFAP2, HOXA9, SBDS, CENPX, UBE2L3, ATP5MC2, MATK, RBBP6, ATOX1, ZNF580, SNRPB2, NUDT8, TMEM160, MRPS33, IGF2BP2, ATP5F1D, CDK2AP1, TSC22D2, MACROH2A1, GCC2, ERICH1, KTN1, PSMB6, UQCRB, WDR83OS, SNRNP25, NXF1, ENSA, RNASEH2B, COX4I1, CCDC12, RGS10, GOLGA4, CARD8, YBX3, MIDN, PAXX, BAG3, SPATS2, RPL32, SLC25A36, GNPAT, SMCHD1, COXFA4, FXR1, ZNF302, CCDC59, NSD3, GSTP1, BAX, LST1, RCSD1, MT-CYB, CD164, ZFR, IFT25, BRD4, DGUOK, TATDN1, PDIA3, H1-3, ZFP36, GPBP1, DYNLRB1, PLP2, NUCB2, RPLP2, ATP1B3, P4HB, SELL, CDK12, CNBP, ERP29, ORC6, PLCG2, EIF1, METAP2, H1-10, CFAP97, MAFF, DGCR6L, LSM3, LDHA, PHACTR1, DDX6, SVBP, RAD23A, EIF4A3, EEF1A1, NSMCE1, PRDX3, TRMT10C, HDDC2, NUDT14, VPS51, UBL5, DUSP23, FAU, LAP3, GRB2, AFG3L2, FAM133B, HLA-A, FOSB, NUDT1, PIK3R1, MAP3K13, MCM7, TIPRL, POLD4, UBXN1, LAGE3, CEBPZOS, FBXO34, RPL29, SNRNP70, TLN1, TMOD3, CCNH, TMEM50A, NFKBIB, PFDN1, CLEC11A, CMPK1, DPM3, SLC3A2, POMC, ARL6IP4, AKAP13, CARD19, NRIP1, NOC2L, SVIP, PSMG4, EIF3G, TRAPPC2L, SRSF10, EEF2, SFPQ, BUD31, CFAP298, CLTB, COIL, CNPY3, IDH3G, PAF1, TXN2, XRCC6, UBE2B, COL6A3, DNAJB6, DNAJA2, AKAP9, SHISA5, RHOA, PPA1, RPS24, SDHB, MYL6B, SRGN, RPL41, RPS3A, PHB2, RPS7, TYMS, S100A6, EIF5, RPS26, COA3, APRT, BRD2, SNRPG, PNISR, RPS27L, RNF181, DARS1, HYI, RSBN1, CFAP68, MBNL1, DYNLT1, ISCU, C11orf21, CYRIB, CD69, ATP5MJ, DNAJC1, RERE, PNN, C22orf39, CSRNP1, LYRM2, PTTG1IP, MRPL24, STK4, HNRNPUL1, EWSR1, HELLS, CCT5, IQGAP1, GABARAP, MPG, PTTG1, S100A4, VCP, HSPE1, SSNA1, RIC3, CLK1, TMEM165, RPL12, NOLC1, HSP90AA1, FKBP1A, RAB5IF, LITAF, SPINK2, RSRP1, BAD, COX5A, METTL9, CLINT1, TAOK3, ZC3H13, HLA-DRB5, MRPS16, LMAN1, AKR1A1, EGR1, TAF7, SRSF9, TRAPPC5, IFITM3, NDUFB2, RILPL2, COMMD1, GNAS, POLR2F, CDC42, HSPB1, ANKRD12, NONO, NUMA1, MT-ND4, SMIM19, HES4, DNAJC19, CCT8, UBE2A, UPF3A, KRR1, MRPL11, OST4, SQLE, COX16, RPS15, LSM14A, HLA-C, NIPBL, ATF7IP2, MRPL36, RPL10, DRAP1, YWHAB, KLF4, KDM5A, C1QTNF4, MRPL54, C1QBP, FKBP4, TMEM18, RACK1, EPC1, SKP1, VPS28, GMFG, CTSW, UQCR10, STK17B, SRP14, PRSS2, RTF2, MIS18BP1, PTP4A2, SMARCC1, NDUFS5, HSPA5, MBOAT7, APEX1, BEX2, LSM2, LAMTOR5, ANKLE2, TPGS2, NPM1, MTF2, EIF4EBP1, ATAD2, NDUFA12, SREK1IP1, NBEAL1, COPS3, RBBP7, IER3, EZH2, CD48, TRAPPC6A, EZR, VDAC1, TRA2A, WASHC1, SNX10, SNRPD2, WDFY2, DDAH2, REX1BD, PRKDC, TOMM20, VDAC2, YY1, MCRIP2, H2AX, CCNB1IP1, CXCL8, KMT2E, SRM, DCTN3, ATP5MC3, HIKESHI, NKTR, COX7C, DDX5, UBE2E3, NOP56, TOX4, PPP1R10, NR4A1, RPL5, TMED10, KRAS, ERH, SERP1, PSAP, PHF20, TCEAL4, RPS25, INSIG1, RPS6, CALCOCO2, ELOC, NANS, MED30, FUNDC2, ATP5IF1, SCP2, RPL36, CHIC2, RPL14, PIGP, PTPN1, ARL4A, LUC7L2, CNIH1, BNIP2, RPP21, IDS, IER5, MYADM, PUM1, RPL17, PSMB4, POLR2I, NFKB1, ATP5PB, XRN2, IFI27L1, PHF5A, ANAPC11, MIER1, PABPC1, MRPL28, MPC2, SQSTM1, UQCRFS1, UQCR11, PHYKPL, PSIP1, HNRNPR, GHITM, EIF2S3, DNAJC15, ETV6, AKIRIN1, RGCC, ABCF1, ZFAND2A, PSMA4, CHRAC1, YWHAG, PARP1, HNRNPAB, DPY30, SNRPD3, NOL7, PAIP2, ANKRD28, ACTG1, MAX, FAM174C, CLNS1A, MFF, ENY2, NPC2, CCDC85B, DDIT3, TNRC6B, DDX3X, MAP1LC3B, RPL22L1, HNRNPH3, MT-ATP6, MRPL40, DCTN1, PSMD12, YWHAZ, SNRPE, RPS4Y1, CARD16, IFI27L2, KDM5B, CHCHD10, RPL13, CREM, CITED2, RNF130, TOP1, CD74, COX7B, PNP, BRI3, DENR, GCHFR, RARA, CDC123, CA5B, SMAP1, METTL5, RPS13, YME1L1, OLA1, OSBPL8, NDUFB1, THOC2, NAPA, RNPS1, CSDE1, GTF3C6, GAMT, DHRS7, NCBP2AS2, IFITM2, ADISSP, ZFAND1, TCEA2, MRPL16, ACTR2, ITGA4, POLR2H, MT-ND2, NAP1L4, PHIP, ZNF22, HSD17B10, SINHCAF, GTF3A, ATG3, PCBD1, NEU1, CD37, COX7A2L, HTATSF1, CLTA, CD99, ATRX, SUGT1, KHDRBS1, TXNIP, NSA2, PNRC1, TMEM230, UPF3B, PRKCB, POLR3K, NDUFB7, DPP7, HNRNPA2B1, TRAPPC4, SNX6, ARMCX3, UBXN4, FUS, SF3A1, UBC, BCCIP, HERPUD1, TSPAN32, FDFT1, LY6E, SF3A2, COPS9, PPDPF, TMSB10, IFI6, CAPZB, RPL6, NDUFA2, ATP5MC1, CHCHD5, AFF4, SUCLA2, SAT1, ABHD14B, NASP, IFRD1, RBM17, PSMB2, BNIP3L, RPL7L1, KLF6, MICOS10, RIOK3, MCFD2, HLA-DPB1, CCDC57, BIN2, NOB1, PSMG2, CAPRIN1, FTH1, LAPTM4A, PPP2R2A, CIAO2B, SLBP, NACA, SSBP1, SEC14L1, CDK4, NAA38, RPL34, SSBP2, MIF, HOOK3, HINT1, ARHGDIA, WBP1, TMEM208, CPSF6, RPL28, POLR1H, NDUFC1, EMC6, RAP1B, ACP1, DEDD2, CACYBP, DAD1, GPX4, PMPCB, CDC26, POLR1F, GTF2I, TMA7, SDR39U1, TMEM14C, DCXR, RPL15, XRCC5, CHORDC1, ATP6V1G1, TIAL1, TPRKB, LSM7, LEPROTL1, TRA2B, ANXA5, CXCR4, CIAO1, TMEM243, AKAP17A, SECISBP2, ORAI2, EIF5A, SYF2, ITM2B, KIN, CWC25, HLA-B, DSTN, PPP1CA, KLF2, SMIM26, GADD45GIP1, ANKRD10, RNASEH2C, RPS2, UPF2, SRP72, CEP350, WDR54, ZBTB20, LYN, HNRNPU, PFDN2, MT-ND5, NR3C1, RPS21, KGD4, H2AC25, VPS36, MRPL14, CYC1, SOD2, PTDSS1, MAGED2, HMGN3, RAB11B, BACC1, MAP3K8, RNASET2, IQGAP2, IK, BCAP31, AP2M1, HMGB3, CHD1, CALM3, EIF4A1, DNAJB1, RAN, SUMO2, ATP5MK, SYNCRIP, DDX17, PRKACB, UROD, CORO1A, JUN, SIVA1, METTL26, ILF3, NDUFV1, MRPL57, ARC, ITM2C, ATP5F1C, CHST11, ARPC5, GNG11, PRR7, SOCS3, RC3H1, TSTD1, FKBP8, ARL6IP5, MRPL52, TYW3, ROMO1, NPR3, FTL, ITM2A, SEC61B, CYB5R3, CAT, SYNGR2, ATP5PF, SLC38A2, SIAH2, KIF2A, DNAJC21, KDM6B, RNF114, TSPYL1, ANP32A, SDHA, TAGLN2, KLF10, SDF2L1, HSF1, UXT, UQCC2, NLRC3, RAB14, SSR3, HMGB1, CCND2, SUMO1, HMGA1, SUPT4H1, RNF125, VAMP8, HM13, FEZ2, SCAND1, TALDO1, NAP1L1, PPM1K, CFL1, HMGN1, POMP, HINT2, PPP1R15A, SERPINB1, PIN1, PPP4R3B, CAMLG, ARPC3, ETHE1, MZT2A, EIF3H, HSP90AB1, IDH2, AP2S1, SON, TMSB4X, IKBIP, DDX39A, VAPA, PNRC2, TAF15, PCMT1, HOPX, MT-ND1, COX14, SSBP4, LRRFIP1, HP1BP3, BEX4, NDUFA8, FKBP2, TOMM5, CSNK1A1, FGFR1OP2, RPL31, SNRPB, RTF1, FXYD5, PMVK, RPL7, SLC25A33, RTN3, RNMT, SMDT1, PPP1CC, NDUFA1, ABRACL, FOXP1, PAFAH1B3, GSTK1, ETFB, EIF3E, EIF4A2, CANX, UFC1, U2SURP, LAMTOR2, BSG, SSB, SET, IP6K2, TFAM, RPL37A, NDUFB6, NDUFAF6, CCDC25, UBN1, TAPBP, LCP1, PER1, SRI, PHF14, NOP58, GNAI2, UQCRH, RPS5, CEBPZ, PTMA, TOB2, GYPC, PKN2, EMC4, ZEB2, RSBN1L, HIGD2A, SEC13, OSTC, MANF, RTN4, NENF, RSL24D1, LSM6, AATF, BRWD1, NRDC, FYRD1, CHCHD1, RIF1, RPL38, RBM22, NDUFA11, TLK1, RHOF, PSMB9, CDK2AP2, CD55, ATP5MF, PWP1, NUCKS1, SLC25A3, CDC37, PTRHD1, MMADHC, HSPA8, GGCT, BTG2, SLC25A5, PCBP2, ETS2, ADGRG1, PSMB8, PPP4R2, SEC62, CYFIP2, ORAI3, UQCRQ, CAST, TOMM22, HMG20B, SYNGR1, CD52, CIRBP, PSMD7, BTG1, NDFIP1, RPL21, MSRB3, FAAP20, LTC4S, S1PR4, TGOLN2, COX5B, TPI1, TMEM205, PSMA5, NUDT21, PABPN1, NDUFAF8, EID1, SAP18, PRDX6, RELB, STAU1, RNF5, EGFL7, COPE, ID1, INO80E, CNOT2, TWF2, RPL18A, NDUFB10, NUDT2, UBE2S, RPL36A, EIF2S2, S100A11, NPDC1, ELOVL5, TMEM219, RPL8, CCNT1, LUC7L3, PBXIP1, PHF3, ATF5, ZFP36L2, NOP10, DESI2, CYCS, CCDC28B, TUBB4B, NUCLEOLIN, THOC7, RPS28, SNX3, SNRPD1, NME4, TUBA1C, MRFAP1, CCNL1, POLR2G, MRPL41, PRPF6, NPM3, H2AC6, H2AC20, SAT2, ZNF207, COPS2, POLE3, PSMD8, LEPROT, SS18L2, EMP3, CD63, TKT, PRDX4, ARGLU1, CD47, LTB, RASGRP2, RPS3, SNRPA, MT-CO1, CKS1B, TPM4, LAMTOR4, IRF1, HMGN2, HSD17B8, SLTM, SCNM1, FYTTD1, SELENOK, EXOSC4, RBFA, IGFBP7, EEF1D, RABAC1, CKAP2, ADIPOR1, ILF2, SMARCA5, MDM4, TUFM, ATP5PD, NFKBIA, RPL26L1, ZSWIM7, RNASEK, ZCCHC10, LMNA, YTHDF2, SEC11C, PGK1, PDCD5, NDUFAF2, PRKCSH, PTBP1, PHPT1, H2AZ1, CAVIN1, SH3GLB1, COPS6, UTRN, ACAP2, PKM, ZNF706, PRXL2C, H2AJ, SRSF3, RPL18, GOLGB1, DDIT4, SERTAD1, ISG15, WASHC3, HEBP2, ATF4, PROM1, AKR1B1, SAFB, MYL12B, WASF2, PRMT2, SMIM24, MMP24OS, ATP6V1F, NXT1, ADGRE5, MRPL37, CDKN1A, BCAS2, PPP1R12A, TAMALIN, AREG, MRPL4, TFEC, MLLT3, PCBP1, HEBP1, TFPI
